Paper: PMC11515559
Gene lists read by software from the paper's tables and supplementary files (Rummagene). Names were converted to human gene symbols, whatever the organism studied; row order is not kept.

Column: 40170_2024_358_MOESM2_ESM.xlsx-Graph_Edge_Attributes-GeneSymbol; 40170_2024_358_MOESM2_ESM.xlsx-Graph_Edge_Attributes-Ensembl; 40170_2024_358_MOESM2_ESM.xlsx-Graph_Edge_Attributes-Gene_reaction_association
Genes (28): B3GALT4, KDSR, B3GALNT1, SGPL1, B3GALT5, ABO, FUT9, A4GALT, GLB1, UGCG, FUT3, ST3GAL5, ST6GALNAC6, ST8SIA5, UGT8, ST3GAL6, GLA, CERK, ARSA, GAL3ST1, NAGA, B4GALNT1, GALC, A3GALT2, GCNT2, GBGT1, ST8SIA1, B3GNT5

Column: 40170_2024_358_MOESM2_ESM.xlsx-KEGG_Pathways-symbol; 40170_2024_358_MOESM2_ESM.xlsx-KEGG_Pathways-ensembl
Genes (90): GALC, GLA, B4GALT2, ST6GALNAC6, B4GALT3, GCNT2, ENPP7, A3GALT2, SPTLC3, FUT5, SGPP2, B3GALT1, ST3GAL1, SPTLC2, SPHK2, CERS2, B3GNT3, B4GALT4, SGPP1, B4GALT6, ACER3, B3GALNT1, UGCG, ST6GALNAC5, FUT4, ST8SIA5, SGMS2, SPTLC1, ST3GAL4, SMPD3, PLPP3, B3GALT4, SMPD1, B4GALT1, PLPP1, NEU1, ST6GALNAC4, GBGT1, ST3GAL6, CERS5, HEXA, NEU2, ST6GALNAC3, FUT1, GAL3ST1, CERS4, B4GALT5, GBA2, GBA1, ST3GAL3, ST8SIA1, B3GALT2, SPHK1, ST3GAL2, B3GNT5, A4GALT, KDSR, ACER2, SGMS1, NEU4, CERS1, ACER1, GLB1, ABO, CERS3, HEXB, B4GALNT1, CERK, SMPD4, UGT8, DEGS1, B3GNT2, ASAH2, FUT9, FUT6, PLPP2, NAGA, NEU3, DEGS2, ST3GAL5, CERS6, B3GALT5, FUT3, ASAH1, SMPD2, FUT7, B3GNT4, FUT2, SGPL1, ARSA

Column: 40170_2024_358_MOESM3_ESM.xlsx-TARGET_NB_GNB_DGE-Unnamed_6
Genes (487): PHLDA2, AKAP19, AGMAT, CROCC2, ID2, RDH16, ACSM3, SPATA13, BEST2, LEFTY1, NFKBIA, PIGA, CFHR4, KRT23, GPR153, LRRC53, LRRC43, ACSM1, HAS1, PRR35, ZNF208, H2BC18, APOL4, RNF224, SERPINA1, C1GALT1C1L, HP, OVGP1, CLDN2, PRR15L, ANGPTL3, SALL1, PLAUR, UROC1, TIMP1, GRHL1, SLC6A7, XRRA1, KIT, WNT1, THPO, AKR7L, HOXA1, PCDHA5, KDF1, H1-3, UGT2B15, SBSPON, BICDL2, C4BPA, ATF5, IL23A, TLCD4, KLB, GRB7, DENND2C, ENTPD8, HAL, CYP4Z1, CYP2J2, F7, SPX, CAPN9, INHBA, SPHK1, CTRC, F5, KRT7, SCGB1A1, FGB, NPC1L1, ANXA4, MAP3K8, C11orf16, MAP2K3, AMDHD1, ORM2, FXYD2, CCL25, HYAL1, C5, SACK1E, CCER2, TSPAN31, TMT1B, FUT5, C1orf116, RND1, LOXL4, IGFBP3, SLC6A1, HSD17B2, GAGE10, SCML1, HRAS, MUC17, SULF1, STC1, DNAJC22, TIPARP, H2AC19, CHRD, IL1RN, SAA4, SAMD13, TMEM229A, SMAD7, EREG, B4GALT1, ZC3H12A, CCNL1, CDHR2, VNN1, CXCL6, LSR, CLNS1A, CYP4F22, TRIM31, HAO1, VWA3A, RNF128, CYP2A7, CSF2, LY6G6D, TENM4, IGSF23, GALNT14, MUC5B, MEDAG, MIPEP, ANKRD22, F2, G0S2, IRF1, CHDH, SLC10A4, POU3F2, ITGA5, MYO5B, PRAP1, UNC5CL, CFAP141, SNX7, SLC34A3, ANGPTL4, DNAH12, TOB1, SMOX, ADRA2B, PIPOX, LRRC7, FOXA1, CFAP45, FCN2, UGCG, EPHB1, GADD45A, GCKR, STAP2, PLOD2, TNFSF14, TMPRSS6, SPACA4, SDS, MYH6, ICAM1, SCN5A, DCDC2, ERMN, C3orf52, CRHBP, AFF2, SCTR, HGFAC, SLC51A, SLC5A1, FER1L5, CD1A, CYP2E1, SOWAHB, MT1F, MARCHF3, FOXA3, ERN1, H2BC6, IFITM10, HSD17B13, RIPK2, TPBGL, PTGDR2, LIPG, MUC13, EPB41L3, CNTF, F2RL1, CAB39L, ANKRD40CL, ADCY10, FSCN3, CCDC198, HDAC11, GPR152, LRRC74B, GOLGA6A, APOM, HBQ1, FTCD, ITIH2, FEM1C, AQP3, CYP1A1, AR, PTCHD4, GPX2, KLHL13, DMGDH, CREB5, PTPRE, GPR156, APOC2, ADGRF3, A1CF, ALDH8A1, ETV1, MUC3A, ACADL, NEURL3, ST6GALNAC5, H2BC4, CIMIP5, ARSJ, ELF3, GSDME, CYP2C8, F12, ARG1, LIMS3, NIPAL4, IL1R1, KLHL35, PROSER2, ABR, S100A14, ERRFI1, STX11, HOXD1, PAAF1, SP9, CLIC6, FOXJ1, RBM15, SLC32A1, CREB3L3, NBAS, ANPEP, KRT8, ALDH1L1, DEFB1, LECT2, SLC23A1, IGSF10, H2AC18, KCNMB2, HOXC9, ALPK2, LYPD2, C1QTNF9, SOAT2, SPATA21, GLOD5, PRMT8, ADM, NR1I3, LRRC31, SERPINA4, PPEF1, HOXB5, H1-2, TMEM184A, SPINK1, C9orf152, ITGB8, NHERF1, CD1B, RGPD3, CFB, SAA2, LIMS4, EFCAB12, HNF4A, EBF3, INHBC, PP2D1, OXT, ANG, HDAC9, ASGR1, OXGR1, LIF, IL17RD, ERLN, DDAH1, SULT1A2, C12orf71, BAAT, AQP8, CXCL1, SDCBP2, SLC7A11, AJUBA, GLYATL1, H3C1, CES1, TTC36, HNF1A, FAM209A, P2RY2, ERICH5, DACH1, IL27, FGFR4, ADGRG3, HPD, LOC102724652, NUP210L, SLC17A4, LAMC2, C2, GPRC5A, GOLT1A, EPS8L2, DNAI2, ZNF354A, EDN1, ORM1, CAPN5, FDXACB1, KLF10, CRP, UGT3A1, PTGS2, PRSS8, SLC2A13, ENDOU, IFFO2, GPR3, TMEM89, PLIN5, EHD1, BMP2, PELI1, PCSK9, FMO5, CLDN14, ANKS4B, TMEM163, HABP2, ARHGEF25, COA4, DNAAF3, PGCKA1, CYP3A4, EPPK1, SLC27A2, ZNF878, APOC1, KIF12, KIAA2012, PPP2R1B, H3C4, CDH16, CACNG8, TSFM, PLIN2, SOD2, BCL2A1, UNC5C, PNP, PCSK6, FURIN, PLPP2, SDR42E2, PRG4, ELF4, MASP2, CYP3A5, NLGN4X, LIPC, FUT3, HSPA5, AQP9, PABPC5, H1-4, LAD1, RNF175, CXCL2, TRAF3IP2, LRRC56, FCN3, ABCG8, IRX4, RBM44, GLTPD2, CIART, LRFN2, ITPRIP, CTRB2, MARVELD2, ALDOB, ACR, MUC12, CPLX4, EHF, KLHL11, C11orf52, GALR2, ANXA9, ACKR3, MTTP, CNTN1, FUT6, GMPR, IL31, TDO2, H2AC7, TJP3, SMIM3, HRG, GPR155, MEGF11, TFPI, GFPT2, LRG1, IFNG, AMBP, SHROOM1, ZG16, NAT8, ESPNL, CSF3, ACSM2A, MARVELD3, H3-3B, BEGAIN, EFHD1, SLC17A9, TAT, PROZ, NKX3-1, CIMIP2A, CHST13, LCN1, SEC14L2, DSP, INHBE, GIPR, ENO4, OIT3, GRAMD1C, FAM209B, KRT18, C9, ADORA1, NFIB, OVCH1, ACSM2B, SRD5A2, SLC39A2, SP6, IGFALS, NRTN, HAVCR1, CYP26B1, MMP1, GBA3, LRTM3, RAG1, DISP3, IRAK2, GRHL2, ANGPTL8, SLC10A1, VASN, RELT, PIGR, DNTT, C1orf210
